Paper: PMC12987731
Source: Rummagene, which extracts columns of genes from supplementary tables. Genes are given as human symbols even where the study used another organism, and not in the table's order.

Column: 41388_2026_3698_MOESM2_ESM.xlsx-PTCH1_mutvsWT_deg_up-gene_name
Genes (2470): MOXD1 SH2D3C SLC26A11 CITED2 DNAJB14 WNT9A GLDC CPOX SLC1A3 DRC9 NYAP1 SLC30A4 TCAF2 CCDC69 TRO SOCS2 CD160 DEGS2 DPYSL4 TNFRSF10C OGDHL MGST2 ELAC1 CAPN13 CLU FRMPD3 TCF25 GCOM1 SYPL2 AGAP2 SLFN5 PTGER4 ANKRD9 RNF152 MDGA1 ITGA2 OR10H1 DAPP1 CDH15 CIMAP3 RAB11FIP5 VASH1 HLA-E WNT2B FSD1 ZNF410 NKIRAS1 CDRT4 PRRX2 LMO2 GAREM1 TYRP1 FAM90A1 GJA1 SOWAHB TNFRSF21 SAMD3 TFAP2A SLC7A2 ABCC3 HABP4 MTUS1 LYPD5 DNAI3 C20orf96 VWA7 TUBB6 GAL3ST4 SMURF2 TSC22D1 UNC13A PDGFC VAT1 WDR64 SLC37A2 ZNF354A BEX2 PLAC8L1 TSPAN33 RTN4RL1 RBP7 GNB3 TRIM6 SQSTM1 GLIPR1 SMIM3 NME5 AADAC TRIM17 ZHX2 GAS7 IRF2BPL CFAP46 GFY FHAD1 B3GALT1 AKR1B10 DNAAF1 LYPD3 TRIB1 IMPG2 CMBL FAM171A1 ZFP2 NEURL1 EPHB4 TNFSF12 ANKRD29 CCDC88B MT1F FEM1A HECW2 NLRP1 NPTXR SYTL5 KLRD1 C1orf21 CHMP1A CHRM4 FAM186A ENOX1 ATP8B2 SFTPB ESRRB HPCA ZCCHC14 MYLK4 CYP2A7 PALLD SPTB TTC22 DNAH6 PHLDB2 RPL13 SERTAD4 ITPR1 OMG ALK AMDHD1 PLCL2 EPN3 STBD1 SGMS2 COL24A1 TRIOBP NUDT2 CORO2B OLFM1 ILDR1 EDA DBP ARHGAP24 CORO6 RARG DENND2D CYBRD1 LVRN WSCD1 DNAI1 CPLX2 EVA1B SYCP3 SCIN MCOLN2 SCARA3 PIERCE2 ADM RUNX2 C8orf76 CSAG2 STK3 KIF5C LGALS2 GPRC5D LTK HERC6 GLIPR1L2 PITX3 ST6GALNAC6 TMEM200B MIPOL1 CKMT1B TVP23C CYP24A1 RASGRP1 DHRS3 ADAM11 EDNRA FAR2 TLE2 TSPAN10 GRINA PTGES POU5F1B PCDHGA10 ULK2 KCTD12 CCNE1 TINCR E2F6 ATP2C2 CFL2 MAPK15 SDR16C5 SLC18A2 CSH2 GPR137B MRO GPRC5B EMC8 TBX18 AREG PPP1R3G ZP3 FOXD1 ASIP ETHE1 KLF8 LYPD6B STEAP3 DNMBP VPS35L PPP4R4 TP73 BHLHE41 TLN2 UTS2B KCTD4 CPNE7 GREB1 HECA SMPDL3B ZBED8L COL26A1 ZNF597 PMAIP1 NR3C1 KIFC2 SPTSSB BBS12 PSMB9 ZDHHC11B PGGHG FES PALM HNF1B CCDC122 GRIN3B THNSL2 EPB41L4A KCNJ12 NLRP2 RGS6 MYEOV ZNF518B COL4A5 SSTR5 SETD7 NMU PRDM6 HYAL1 ANKFN1 RAB36 CAVIN1 IL18 CLCN1 SPACDR TSPAN19 GDPD1 NFKB2 MXI1 ENHO GJB3 DIRAS3 SPOPL PLPPR4 NKX6-1 CIB2 WNT4 HSD17B13 SMIM10L2A EHD2 LHB ITGAL ATG16L2 CLDN2 TMCC3 THEMIS2 EFR3A DNAH10 PALM3 PITPNC1 FXYD7 HMGA2 GDF15 AHNAK GALR3 SLC9C1 P2RX7 SHOX2 STX1A RAPGEF5 ACSBG2 CALB2 SAMD4A GLDN TRMT10A SPA17 CHST2 UFSP1 RETREG1 OTX1 ZMAT1 CALHM2 BORCS8-MEF2B CCDC180 ARHGEF17 TNFSF4 DGLUCY PTPRB ELOVL6 HLX PRAM1 CALML6 STOM CCBE1 CNTNAP1 RHOU ODAD2 PAQR6 RAB31 PTP4A1 PRKCG LYVE1 SOCS1 H2AC6 NFATC2 DNAJC15 IFI27 CYBB ZNF239 CDK14 CHRD MMP14 LTBP2 KCNG2 GOLGA8A KCNA7 ZAP70 CACNB2 ZNF778 OSR1 HSH2D MAGEA3 SLC60A1 CSTA MAGEA12 DLL1 ANO4 CDH24 BBS5 SEC31B CLDN9 RHBDL3 VSIG2 ZDHHC8 EPHA4 GRIN2D PHLDA2 PAX2 BST1 NAV3 ANXA6 AKAP12 EIF4E3 LGI3 HCN4 ATOSB MYO6 RBM43 MYOM1 TRPM4 MVD FAM194C GBP2 ADAMTS7 ZC4H2 P2RY14 DAP SYDE2 AKAP3 MAGEB2 KCNQ2 NOS2 CCDC160 PRKCE ABLIM2 CIMIP2B STEAP1B USP27X CPNE8 MSX2 KLHL32 ADAMTS19 SIPA1 EZR DGKA SYNE4 SELENOM DSC3 MYO1F ANKRD40 SYTL1 DUOX1 TMEM121 ITM2B BLNK ROR2 MGLL MOB3B PUDP PXN ADORA1 SIAE ZNF114 CFAP68 TRIM54 HSPA1B VPS37D TTC39B MPZ SLC30A3 BLVRB GLI1 GLI2 KCNJ5 RTL8A NTN5 NECTIN3 NKX3-2 C9orf50 CYP4F11 RDH16 KCNK6 SLFNL1 INTU GRAMD4 PSMB1 FUOM PXDN BDNF SLC7A5 RADIL MMP28 HR PAK6 BAG3 VEPH1 ABCC6 NCALD WDR31 C2orf78 DOCK3 CCDC102B DAPK1 REPS2 INSIG1 C1orf115 TNXB GALNT9 NAGS MAT1A APRT ERICH5 SMTNL2 ARHGAP31 BATF3 OLFM2 PPFIA3 SAXO4 HSPB8 IL1RAP COX4I1 CPQ EML6 MCOLN3 EFHD1 RRAD SLC6A13 NPIPB2 ZNF839 PLK2 ITGB3 CKMT1A DPYSL5 ITGA1 CLIC5 STN1 SLC9B2 RAB6B HLA-F IQCF1 RNF224 TLE1 FSD2 PAPLN ELOVL3 AS3MT INPP4B CYP27B1 GPR45 C18orf32 MMP16 ENTPD2 THY1 CCNP MVB12B ACOT11 GULP1 SELENON ACTA2 HS6ST2 SHANK3 GPX8 HAO2 DNAAF11 IRF5 GABRD MANBA PPM1K RASL10A PLIN4 NOS1 WNT8B CELF5 SAMD12 EPAS1 MUC12 CLDN7 SMPX ACOX2 INSL3 CD19 MGAT4A TEKT3 BBS7 DBNDD1 CTH IGSF3 CR2 FBP2 OSBPL5 BTC PPIL6 CT45A1 IFITM1 WNT7B KCNK3 TMEM221 GNG7 GPC2 LONRF2 OSMR ICAM1 ZNF554 CYB5R2 S1PR5 KALRN GASK1A MAGEE1 AHNAK2 VGLL3 PPFIA4 IER2 SLC39A6 CA11 ARHGEF26 CAV2 TP53INP1 DCLK2 ANKDD1B CHAD STH SRRM3 GPR37 MT2A TMEM98 NDST1 COL6A2 FUT3 SYCE3 SLC29A4 CALCOCO2 PWWP2B SH3YL1 PRR16 HIF3A WNT10B ASNS POLM ADGRB1 LRFN3 OR51Q1 RAET1E CFAP96 TMEM64 OR51I2 GTF2F2 PACRG STMND1 EMB LIN7A TMEM225B NHS MITF EFNA4 CHSY3 CFAP77 PER1 EGFL7 B3GNT4 SMAD9 PHOSPHO1 LY6E BACH2 SLC6A4 GPM6A ITGA5 RTN4RL2 WASL CTU2 RAC3 IFI44 MAP4K1 LRRC3 TPBG RASGEF1A ISL1 ZDHHC7 RNF141 NPC1L1 ARSD YJEFN3 MYOM3 LATS2 PACSIN1 IGIP NTSR1 BMP8A NUDT6 FRA10AC1 OSBPL6 DUOX2 GALNT13 UROC1 NAV1 TGFBR3L SCOC FNDC10 KLRC4 TMEM229B SLC25A21 PLD2 IQGAP2 DUSP23 GDA BDKRB1 CDC42EP5 CCDC13 PLA2R1 F2RL1 LAMC3 TSPAN16 SPON1 CIMAP1D LURAP1L FOXN4 CFAP57 EBF3 CYP4F3 ZAR1 DKK1 RASSF2 GARIN5A RCAN2 PCDHAC1 SMIM14 WDR97 IL31RA ADGRF1 KLHL17 CLEC11A CDK18 LRRC32 MMP20 MAGEB17 TLR4 PRPH KBTBD11 TAC4 NPIPA5 KIAA0825 COL13A1 LYG1 CD22 XK ELFN1 KCNG1 SIRT4 FOXC1 ATF3 KCNS3 BRSK2 PRSS12 RETSAT SYNM ATP1A3 SRMS ZNF85 RANBP17 CRHR2 CTXN1 C2CD2 IRX4 APBA1 BCL11B KCTD16 SRPX MMP25 NLRP4 CCDC146 CFD CDS1 SCN4A TMEM61 LINGO1 ABLIM1 CREB3L3 CPE SIX3 SVOP CALCR PLAUR TLL1 DRC10 GRAMD2A HHATL PLK3 PIERCE1 HLA-B TEX14 MLXIPL NECTIN4 RPL22L1 IGSF1 PPP1R1A MTAP TMEM81 FBXO32 EFCAB10 SLC4A5 SLC8A2 TCF7L1 INSC LYRM9 TBC1D19 GPR20 NTN4 MUC3A CYRIA ABCA3 CUBN SLC16A7 CYP1B1 CLGN RILPL1 MYOM2 ARHGEF40 APLP1 NRGN CPED1 P3H3 SLC10A4 HPSE SCD INSR DUOXA1 ANTXR2 CLMP ITGA3 RAB40A ALKAL2 ST6GALNAC2 XYLT2 CYP11A1 RELB FOXD4L3 UBE2L6 TSKS ZNF365 DENND2C CBFA2T3 ZNF276 TRPC3 HPGD ENTREP1 TUBB4A TMSB15A PYDC1 ZSCAN30 PSTPIP2 OR51I1 TBC1D4 SIPA1L2 TEX36 FZD6 SLC1A1 EFNA3 ACSM4 SLC8B1 CMTM7 HSPA12B TPT1 JUNB TNFAIP2 LRRTM2 ADGRA2 DIPK2A NPIPB9 ADRB1 PARP4 CAPG OSGIN1 TEAD2 RAB37 SAMD11 ERRFI1 IL12A COL11A2 PLSCR4 DISP3 DACT1 ANKRD50 PDGFRL GAB1 KCNN4 A4GALT GRIP2 LCN2 ABCA12 RBP3 PPP1R9B NLRP12 UPK1A SH2D5 NLRP6 MTMR11 FAS RAB38 ERMARD RAC2 KCND3 GATA6 MICALL2 CSF1 MYH15 SYTL3 AMOTL1 MMP7 LYPD6 MECOM ADCYAP1R1 COL5A2 AK7 HEYL RPL34 TMC1 FAM124A NME1-NME2 OTUD7A MB PLXDC1 SCUBE1 IMPG1 BAIAP3 ZFP90 GSTM2 TBC1D3G ITGAM GRK3 GAREM2 ACSL5 ZMYND15 GDPGP1 AOC2 GRAMD1C LY75 MMP15 RNF208 NLGN2 GREB1L CCDC68 ACSM3 RAB33B CNFN ABHD3 PLAGL1 RGS20 AFAP1 ACP3 ZNF14 MEF2C TNFRSF17 F3 MAST1 TNFRSF4 CBLN3 CYP2U1 PDZD2 CNTNAP2 ERI1 TFAP2E NAALADL2 PLPP7 LAMP3 SH3GL3 OR51M1 CAMK2D KCNC3 COX6B2 FAM78B ADAMTS2 SYNPO LRRC4 ARHGAP29 PKIB KCNIP2 PTH2 POPDC1 TMEM178A RFTN1 VCAN CD44 RHOC MAPK10 RGS2 NMI CRIM1 SMAD4 PRAME CFAP53 SUSD2 SYT13 EPPK1 SLCO1B3 THBD MC1R CBR3 RASGEF1C FAM184A CDC42EP1 SMIM10L2B NEUROD2 EVL FER KLF6 SP6 PKD2L1 FAM171B SLC9A2 NFASC TLR5 SLC5A4 TEF LENG9 IL11 CD83 SERTAD3 CARD9 CLDN18 PDX1 MAL2 SH3RF1 MAPK11 ALOX15 NPW AGTRAP PROX2 NR2F1 INTS6L JAM2 KCNQ3 SLC25A41 PDE10A GLT8D2 ST3GAL6 EFCC1 LAMA2 RTL8C TBXA2R SNX18 GATM MAPT DEPP1 SNTG2 SPRY4 TFR2 FOXD2 LHX5 OR2H2 SYN2 FAM47E SPINK2 SCAMP5 GJC1 ACP7 FAM20C KCNQ4 HMGCR DUSP5 MMRN2 SAXO2 SP140L SPATA2L ARPC1B PTPRU FAT1 CATSPERG C5AR1 CLMN ZNF57 TNFRSF11A MLPH WNT3A SLC28A2 HAUS4 ARVCF ALPK1 CNGA1 KDM5B TLR6 SLC22A4 MMEL1 CCDC62 OSTC MFSD8 BSPRY COL6A6 LRRIQ1 COCH ARHGAP44 SERPINB5 TRABD2A LRIG3 PRSS53 WWTR1 EXOC6B FOXF1 KBTBD12 HDAC5 PLEKHG1 DNAJC5G TNFSF9 EEF1A2 PLCH2 SHC2 CSMD2 EML1 P2RY1 FOXD4 HYCC1 KRT20 PLA2G4A HMCN2 B3GNT7 RGS17 ZNF804A LAMB2 IGFBP2 NDRG2 NPNT SLC6A20 HMSD GRIN1 ASRGL1 RNF125 PRKG1 KLF2 SLC38A2 WNK4 SOCS3 SHFL KCTD19 ELMO3 ENTREP2 APOL6 CTSO CDH3 SLC17A7 LRAT RNF144A ADAP2 POU5F2 NOD2 COL14A1 SERPINB9 PDE4B GTSF1 CYP26B1 CAMK2N1 RRAGD GNAL KCNIP3 SDSL DUSP8 NR1D1 NRG2 N4BP2L2 RBFOX3 PYGO1 PTPRM CACNB3 EIF4ENIF1 CYP46A1 BCAR3 SLC12A5 PRRT2 PLEKHD1 THRB SYT15 CCR10 SLCO2A1 STEAP4 FLNC RUNDC3B TTLL6 GALNT12 SNCG PDK4 ABCG4 DUSP4 TMEM37 MYH14 PPP1R1B LAPTM4B APOBEC2 HTR1B LGALS7 RNF223 DNAJB9 RAB12 KATNAL1 FBXO2 FHIT CHST1 TMEM200A ABTB1 CNTNAP3B SIM2 KITLG IFITM3 HVCN1 NCMAP AGPAT4 PATL2 OR51B6 PHF24 MEIOB TPBGL ARMC12 MS4A15 HRH2 CATSPERQ MSH5 POLR3G KIF17 CFAP58 CD33 PLCE1 SP8 AP1S3 CYP4F22 CRISPLD2 ACTL6B COL6A1 WFDC1 MAOA NEURL1B ASAP3 TBC1D9 COL4A4 H4C12 DUSP9 NOG TGM2 SAMD9 GNG3 TNFRSF12A LONRF1 FGFR2 RASGRP3 TSPAN18 SYT3 SOCS6 TNS1 STRC MSH4 ADAMTS16 PRDM8 PLA2G4C OBSCN FBLN5 CTIF DCST2 NR1D2 CCM2L TWIST1 HECW1 EPHX2 HIPK4 PGF ARHGEF19 ECHDC3 COLQ SFR1 SATB2 LRRN2 INSYN1 ANXA10 NTF4 BMP6 NAPRT IL15 SMAD2 CXCR4 CIBAR2 TMEM170B PLIN3 EML2 SLC25A48 CACNA2D2 SLC22A17 CXCL16 FANK1 PRKCH CCDC3 IRAG1 GRB14 TCN1 DNAAF4 KCNJ10 MKRN2OS SLC5A5 CPS1 NOTCH2 KCNH3 TRIM38 PPIC MEIOSIN DENND6B ADAMTS10 FUT2 TRABD2B TMEM67 C6orf141 SAP18 TLR1 CD164L2 DDX60L CSPG5 SEMA3C FAM50B SH3RF2 INKA1 GRHL2 BEST4 COL17A1 PTPRR BTNL9 PIGZ SULF2 ABHD10 TLL2 PDLIM1 MAGEA2B NFATC1 PKIG ARID3C NUCB1 F2R WBP4 HSD17B6 ZNF575 MMP23B SEMA6C PPARD PWP2 EBF4 PLEKHG6 PLEKHH3 CKM PAPSS2 KCNK5 ANKRD63 MTX3 ENPP1 ITPRIPL2 COL12A1 KLHL36 ZNF426 OR51B4 TP53I11 GOLGA8N ARB2A ZFP36 ICAM5 NOXRED1 GIPR ZFP3 TSPAN7 ATP6V1C2 PIK3IP1 FOXL1 DMRT1 SMIM10 GPRIN2 MAFA OLFML2B HSBP1L1 GRIP1 BMP1 CSPG4 ANKK1 MPP7 GSTT2 GJB5 GABRQ TMEM92 FKBP1C KLRK1 ATP2B4 MASP1 ZNF655 GRID1 DNER SLC44A2 PLA2G3 BOK SLC45A1 IGSF9 BRSK1 PODXL2 MACROD2 KAZN TMEM40 RASSF8 RNF182 SPHK1 SP110 NOTCH2NLA GJA3 ABCA7 DMBX1 PAQR7 TACR3 GAS2L1 MINAR1 ELOVL2 SSC5D PROM2 CRTAP CFAP74 PRSS48 ASB18 TRPM6 MDFIC C1QTNF8 UNC5B RSPO4 LIPG PIGBOS1 HIVEP3 CTSH UGCG LAIR1 GBX1 CNNM2 TARS3 DIO1 RTN1 RET UBE2W ALDH8A1 NOS3 EMP3 RAP1GAP UBAP1L MOCS1 TIAM1 ANO5 CERKL GLRX MAMDC2 STX11 PPP1R13L LIF MPP1 HERC5 OTULINL RNASE1 B4GALT6 TIGIT KLK8 ESR2 ARK2N CHSY1 CAPS2 USH1G GRID2IP ODAD1 SPG7 RSPH1 PHLDA3 ABRACL CHST6 PDE4A TSEN34 GCSAM IL1R1 DRC4 IQCN SLC9A9 TFPI ELMOD1 GJB2 GPRIN3 PNMA2 BLK SLAMF7 AK8 TPK1 TAF4B C6orf163 GLCE CYTH4 ID4 TMEM125 MICU2 GLIPR1L1 CERS4 FCN3 CLMB PTCH2 USP53 IL10RA CD163L1 PLCB2 ANO8 SUMF1 GPR52 NUAK1 DCBLD2 PVALEF OXTR EID3 DTNA ALDH1L2 MDK MID2 PTCHD4 RAB29 PCOLCE OR13H1 RGS10 MRC2 TIMP3 CFAP65 PTGS2 DDX60 TMED3 LY6G5B CRLF1 ZBTB20 ROBO4 HACD1 ZNF585B C1QL1 MORN3 HTR1D DMGDH CD37 KLHL29 RHBDL1 RASGRP4 VIPR1 TIGD2 TULP1 SPEG MTHFSD CCN2 PTGR1 S1PR2 SPATA17 COL1A1 CD274 BCL6B ANKRD34A CTSL YBX2 DTX4 ANKRD33B GPC3 GAB3 ATP8B3 SMAGP ALDH3B1 GABARAPL1 MMD FAM110C CHRNB4 RNASEL PRKAR2B PEAR1 TNFRSF25 KCNG3 FEZ1 SLC25A27 ZNF304 AASS NBPF10 AKAP11 CD70 AOC3 MRAS GCM2 SFN GRTP1 FNDC11 GSTA2 INSYN2A HTR7 DHX58 MELTF SHANK1 ANKLE1 LY6K ORM2 GABBR1 ZNF467 SGSM1 TMEM158 ZDHHC6 SMPDL3A GSDMB ASPG ACSF3 ACHE TMEM171 ANKRD11 TMEM45A TBKBP1 TMEM240 ARC CAV1 SAMD13 ANG SLC66A2 EBF2 LRATD2 SERPINB8 NEIL2 CFAP43 CBX7 CHD5 CCN1 MGMT SDC4 NOTCH3 PRDM5 STOX2 RAB27B SERTAD2 HSBP1 DRD1 MDH1B PTPRH BBOF1 ROPN1B NBPF14 PPARA NAP1L5 FGFBP1 TMEM54 NKX3-1 LRRC71 RYR1 PRSS8 CHRNA7 ART5 CNTN1 SFI1 CCDC196 MIB2 FER1L5 RTBDN RPL17 RAB25 RBPMS2 C19orf81 ACAP1 NOCT RNF112 PBX1 TMPRSS13 TRAPPC2L SLC26A4 DCDC1 ID3 CYS1 MYZAP TAP1 GPC1 BMP2 CORIN NXPH4 ZNF469 FABP6 ANKRD6 CKB FSTL1 ADGRG6 FGFR3 EEIG2 CIMAP1B RASEF BMERB1 KRT32 DAPK2 KLRC2 SSH1 DPP4 FAM167A TEX19 CYP4F2 TMC4 SLC49A4 MAP2 ORAI1 TRIM72 ALOX5 ADA2 RINL SELL ASPHD1 PDE9A PTPRS TMTC1 SERPINA5 SYT7 SLC6A17 PKDREJ KLRC4-KLRK1 RNF166 FOXD4L1 TMEM86B USP12 RRM2B LOXL2 MOSMO PXYLP1 FUZ LZTS1 MEIS3 SEMA3E FAM20A KLK10 ST6GALNAC3 STK39 GLIS2 GPR68 PBX4 MRAP2 PPP3CA ENPEP PADI3 PRKN FGL2 SAMD14 HMOX1 A1BG DHDH GUCY2D LRRN4CL ZFP36L1 C2CD4C HBG2 FBXO31 VPREB3 ANKRD22 HRK ELF3 NEK5 GRB10 IL1RAPL1 AURKC SLC2A6 RDH12 ASPNAT EPB41L1 CA1 CDA CXCL17 SEZ6L2 KIAA0319 ACSL6 SHOC1 PDE6A JUND MICA NPIPB15 KLF14 MAK PLCXD2 MAFF GJB4 FAM114A1 CTHRC1 GLIPR2 TMEM205 HTR6 RFFL MLF1 TLX3 NR5A2 MT1E SNED1 SULT2B1 TRIM16 TXNRD1 CYP4F12 CFAP263 FAM3C CBLC SLC2A9 TCF7L2 GPR143 STMN3 EVI2B P4HA3 SYCP2L PRSS22 PMEL CACNG7 HS3ST1 PARD6G DIRAS1 TMPRSS7 TPPP PCDH1 FZD2 TWF2 GPR87 ARMC3 SPATA18 MBNL3 ANGPT4 DDIT4L NUTM2A IL17B METRNL CCN5 GCNT3 ACSF2 BCL3 ANGPTL4 PDE5A SMARCD3 GPR160 ZNF280A KATNAL2 ANXA1 CYP2A6 DISP1 ZBBX MSTN TIFA HBQ1 PODXL GCK PERM1 SLC39A8 SELENOP DOC2A ATRNL1 PCDHAC2 MAOB FSTL3 EBI3 CCDC30 ARL14EPL CEL KLF11 PPP2R3A FAM13A CTTNBP2 MFAP3L SPOCD1 LDLRAD4 KDR IL18R1 BEND6 PRICKLE1 CELSR1 BTG3 EXTL3 CYBA SLC25A30 ZNF462 FEZF1 SLC2A13 C1orf54 MPL H3C6 ONECUT3 KCNB1 HEATR9 IRS1 SPTBN4 ARMH4 POPDC3 MYO15A NRN1 AZIN2 KCP VGF DEPTOR ALDOC PLCG2 ELFN2 CD8A SPDYE1 RBM24 ZNF572 IER3 NFIA ZNF586 ATAD3C ABO WTIP SYNPO2 NDRG1 RAB3B LHX2 KRT222 LITAF PIK3R5 KCNK1 TMEM51 ST3GAL5 RIN1 PRTN3 IRX3 LTBP4 PADI2 SLC66A3 RELL1 TACSTD2 FXYD5 DNAH2 BOLA1 JAK3 IER5L DLX4 GOLGA6L4 TTLL9 ZNF264 RIN3 EMILIN2 VPS9D1 GUCA1B SPDYE5 SNCA EREG SYNC KCNK13 EMX1 TMEM59L NPHS1 ASAH2 CA13 DUSP10 C1orf226 CHKB SCD5 CLDND1 MESP1 OASL ELP2 DHCR24 LHX1 DEF8 TERT HECTD2 GNG12 LTBP1 MAP1LC3B2 TMOD1 CLUL1 PDE4C NRG1 LRP1B ZFP42 GNE TTC9B NIBAN1 UTS2 CFAP92 KIF26A USP10 PLA2G7 ZNF397 FBXO44 LIMS2 FZD1 TMEM132B C1QL4 TLCD1 RNF217 CYTH3 PDE7B CACNA1A OR51B2 MCF2L2 ALS2CL GLIS1 DACT3 PTP4A3 CECR2 SUN3 CSAG3 CDIP1 FRMPD1 HPCAL4 C9orf72 KLHL13 FZD7 DNAJC22 TUBB3 ACTN2 LST1 CPA4 CXXC1 ITGAD TJP3 RASD2 RGS5 SYT5 ROBO3 EOMES PRIMA1 RPRM FAM78A STS AP1AR FAM131C GBP3 IFI35 KCNQ1 ARHGEF6 PTGER2 MAP4K2 ADAM12 TMEM255B LPAR3 TYMP IGF2BP2 SSBP4 KRTCAP3 FAXDC2 MAML3 MEGF6 LY6D CGB7 PDP1 PAQR5 SLC49A3 EPHA1 FOXA1 IFNLR1 METTL14 DGAT1 N4BP3 TBPL2 CCDC63 CIBAR1 LANCL3 PTPRG SLC23A3 NKPD1 CTBS ACTA1 ARHGAP8 AP3S1 PABPN1L CST6 VEGFD KLRC3 REEP1 MCTP1 NKX1-2 TAS2R4 TNNT1 REEP6 KLK7 NWD1 TNFRSF10D MROH6 TXK NLRP11 RAB3D CFAP221 CEACAM8 ZPLD1 DIP2C C3orf18 GFPT2 CRIP1 AFG2A STYK1 FAM227A SYNGR3 SNORC NR4A1 GALNT3 SH2D3A NTNG2 IL15RA GPR15 QKI S100A14 PARM1 PLIN5 LRRC4B C6orf132 PSD DENND3 HRG HLF RPL9 NT5E LIMCH1 ZBED2 ALDH1A3 CEP85L TMEM52 UCN PGRMC2 PLXNC1 MYLK TMEM151A GPR161 SLC26A7 NTRK1 FAT4 KLF4 NALF2 NTN1 NLRC3 CRYL1 CADM4 IRF6 CDK10 AMN1 ISYNA1 KCNRG CACNG8 HSD17B14 MSX1 ZNF185 NR5A1 LDHD LIFR HS6ST3 AFAP1L1 NOSIP OPN3 IL4R FBXO6 KLF7 CD55 CRIP2 CASP10 PRSS3 OVOL1 ZIC2 SERPINA10 FOXE3 CA3 LGI4 SLC35F3 LSMEM1 LPCAT2 TMPRSS4 TCAP MAN1C1 FAM107B ALCAM COTL1 KLHL26 FAM131B FANCA ABCG2 NR3C2 LIPH GPR176 KIAA0513 FGF17 ST8SIA6 KDSR PPP1R14A KLF9 SRGAP1 EMP1 RBM46 SACK1B RASSF3 NAT16 HAPLN3 AQP1 TRIM46 RHOQ NPR3 HLA-DRB1 ST3GAL1 RPE65 ABTB3 GEM GP6 ANKDD1A MAPK4 C3orf52 FAM151A EGFR ZNF483 PBX3 POLI GRM4 MAGEA2 GOLGA8O ATP6V0A4 MSMO1 ZNF548 CRYBG1 RABAC1 CRYM FCGBP HMGCS1 DSE SLC2A8 BDKRB2 PELI2 PPP1R3B LMTK3 SYCP2 PRKACB HIVEP2 CAPN5 MROH7 BBC3 NAPSA SPSB4 ELK3 CNTLN AGTPBP1 CA2 PSORS1C1 NKX2-8 BICDL2 KLC3 FOXN3 TF RHOF MARVELD1 MEAK7 TMEM38A ZNF750 GOLGA6L9 RNF135 SIX5 AXDND1 KLHL35 CDKN1A WIPF3 SLC27A6 CFHR1 SLC22A14 TMBIM1 THSD4 PROCR M1AP KLHDC8B ZNF280B STING1 SCARF1 ACR KHDC1 NIPAL2 GSTT2B MFGE8 CILP2 DNAJA4 PLOD1 ATP2A3 ZNF550 SH2D4A ADGRD2 RTN2 ACSM1 MAP1LC3B TNFSF18 RRAS MALL ITGAX CCNB3 PDE1C CALCRL GCAT ARHGEF37 SERPINE2 C6orf120 GTF2H2 GARNL3 RASL11A HLA-DPA1 SUCNR1 PRODH2 C3orf80 PHKG1 OSCAR BLID AIFM3 TUBB8B MCIDAS SEMA6B MATN2 CRACDL RIGI DYNLT1 CAMK1D CCDC149 CSF2RA MAPK8IP2 PPARG RAB3IL1 USP2 PANX2 UST CFAP95 PRRT4 UBE2H MTURN FOSL1 ARHGEF10 ATL3 ENC1 ARK2C KCNN3 FGD2 PNPLA5 SMKR1 GSN NUTM2D CACNA1G MOCOS YPEL2 LMLN ZNF83 ADORA2B PWWP3B CPT1C KNDC1 ADCY5 CLIP4 SLC7A9 EGF TVP23B OGFRL1 WDR93 CDH22 ATP6V1E2 SMAD3 METRN XYLT1 BDH2 FAM180A PRKCQ PLPPR2 SHISA8 RFLNB BEND7 C6orf52 PISD HERPUD2 BTBD19 SUSD4 CACNA2D3 ADAM32 AKNA HLA-DOA ATG12 TSHZ1 KSR2 ITGA9 SDR42E1 CACNA1B NFIB B4GALNT4 TCHH RTTN SNPH KIAA0040 BNIP3 TDRD6 CD40 ARHGAP10 MYCL PIP5KL1 PKD2L2 ZCCHC2 SH2D7 SAMD5 TFAP2C GALNS CORO2A RALGPS2 WLS CARD14 GALNT14 LDAF1 ADSS1 UNC5A DRICH1 FZD8 MED12L CLOCK TMEM63C ALOXE3 POR HHIP KLHDC4 TRIML2 DES DRC5 TRIM7 LMX1B VAV1 TRHDE KHDRBS3 PTPRF PCSK9 KLRG2 CPLX1 AKAP19 SHISA5 SPOCK3 AP1M2 CACNA2D1 TMEM63B ESD TRIP10 KLKB1 RHBG TNNI3 DRC2 STAT4 CFAP45 ESAM STARD8 ANKRD24 FGF2 NCAM1 NLRC5 CFAP70 TMEM266 FHL2 SLC4A4 CRYBA1 SELPLG FLT3 HRH1 IQSEC2 CPVL CCDC7 PLAT TDRD5 ACVR1 ZIC5 PRSS55 NPC2 CTAGE15 PDE2A TRIP6 KRCC1 COL4A6 KANK3 BANK1 NRTN TMIE PCDH7 SLIT2 PGA5 SEMA4B CALHM5 GPNMB CPM HMCN1 FAM241A ID1 SEMA7A NR4A3 MSI1 C16orf96 CD226 ZFHX4 SRGAP3 ABCA4 FAM229B ADAM21 RGCC TAFA3 DSC2 PMP22 WNT16 NPDC1 SULT4A1 GPRC5A CXXC4 DNAAF3 USP46 DENND2A SLC6A16 ASIC3 SLC3A2 LAMA4 ECHDC2 COL4A3 SCNN1B CASKIN1 CMPK2 ASPHD2 C2orf76 CNKSR3 ABCC2 TOX2 RNF2 FAM167B MBTPS1 P4HA2 MN1 HHAT SPATA1 SLC9B1 RASGRP2 NOVA2 QRICH2 BOC PLAU BCO2 CCDC184 PIM1
